Paper: PMC13540442
Source: Rummagene, which extracts columns of genes from supplementary tables. Genes are given as human symbols even where the study used another organism, and not in the table's order.

Column: ijbsv22p6876s4.xlsx-ERstress_Signature-Table_3_ER_sress_gene_list
Genes (75): ABCA7, AGR2, AMFR, ATF3, ATF4, ATF6, ATF6B, BAK1, BAX, BCL2L11, BFAR, BHLHA15, BOK, CCND1, CDK5RAP3, COPS5, CREB3, CREB3L1, CREBZF, CTH, DAB2IP, DDIT3, DDRGK1, DERL1, DERL2, DERL3, DNAJB9, DNAJC10, EIF2AK2, EIF2AK3, EIF2S1, ERLEC1, ERMP1, ERN1, ERN2, ERO1A, FGF21, FICD, HERPUD1, HERPUD2, HSPA5, MBTPS1, MBTPS2, NCK1, NCK2, NFE2L2, OS9, PARP16, PARP6, PARP8, PIGBOS1, PIK3R1, PPP1R15A, PPP1R15B, PTPN1, PTPN2, QRICH1, RACK1, RHBDD2, RPAP2, SELENOS, SERP1, SERP2, STC2, STUB1, TBL2, TMED2, TMEM33, TMTC4, UFL1, VAPB, VCP, WFS1, XBP1, YOD1
